Paper: PMC4659683
Gene lists read by software from the paper's tables and supplementary files (Rummagene). Names were converted to human gene symbols, whatever the organism studied; row order is not kept.

Column: pone.0143742.s001.xlsx-Table_A-Table_A_Differentially_expressed_genes
Caption: cells after treated with berberine, with 111 up-regulated and 232 down-regulated (Table A in **S1 File**)  Information of all selected DEGs and DASGs, and those DEGs in specific pathways.There are four supplementary tables. Table A, information about all the DEGs. Table B, information about all the DASGs. Table C, expression data of DEGs in p53 signaling pathway. Table D, expression data of DEGs in NFκB pathway.(XLSX)  Click here for additional data file
Genes (284): EIF5, BCL6, ICAM5, FAM20C, AHRR, EDN2, FBN2, ZNF28, PHLDA2, GABRE, ZC3H12B, ZNF274, RIPK4, YJEFN3, KLHDC7B, ZNF155, TWIST1, IL6, EGR2, TENT5B, MOCS3, RHOV, FJX1, NFKBIE, TSC22D3, ARRDC4, OSBP2, TLR4, ADM, WWC1, ZNF239, C6orf62, CRY1, RHCG, IER5L, GAREM1, ZNF45, MCL1, YPEL2, PDE3A, STRA6, SKI, ZNF41, GEN1, ZBTB10, SEMA7A, ADM2, TRIM2, NABP1, IRF1, ZNF275, TGS1, NCOA5, ETAA1, H2AC25, ARNT2, PDZD2, ECM2, EPHA2, TRAK2, EGFR, ZNF225, NEU1, ZNF417, BNC1, NACC2, CSTB, NBPF20, ZNF530, RIPK1, AMER1, MBP, ZBTB38, FAM78A, CCNYL1, TMEM154, PPP1R18, C21orf91, SOCS3, MTHFR, TBC1D10A, RND3, SLC22A15, PCF11, ZNF468, IL1A, NFKBID, ZNF765, PDK4, SLFN12, ZNF37A, ZNF200, CHRNA9, MSMO1, INSIG1, HSPA1B, ZNF780B, FLRT1, KIF21B, SLC44A2, HSPA5, FAM167A, VIPR1, CCDC71, PPP1R10, ZDBF2, MISP3, TWNK, AKAP12, PER2, ZNF419, N4BP3, SH3BP5L, HIPK2, AMOTL2, CAPRIN2, TRMT10C, EFNA1, TBL1X, SPRED1, EFNB2, BBC3, H2BC4, HPS6, CYP1A1, PIM3, RAB42, TRIB3, TIPARP, CFB, STEAP4, ZNF778, SGK1, IL1RAP, MYPN, AMIGO2, GADD45B, NEDD9, DUSP6, ENC1, RUMY4, MAPK4, MAT2A, HSPA1A, PPP1R15B, CREB3L3, IL33, PPTC7, TTN, DIO2, ZNF611, PDE2A, H3C4, CYP1B1, ZNF701, IGFBP3, ZNF432, ERRFI1, HOXC13, PKP2, ZNF567, TAP1, FOSB, MT1E, CCDC71L, CSF2, FOXL1, ZNF480, AGGF1, TUFT1, EPGN, STC2, UMPS, ALDH3A1, NR1D1, IL11, ZNF189, ZNF311, CUL5, SPRY4, GAS1, ZNF75A, CASP9, PARS2, ZFP36, ABRAXAS2, STXBP5, H2BC11, MBTD1, PHLDB2, HAS2, MOSMO, PPP1R15A, BCAN, LCMT2, B3GALT9, ZNF134, GRB7, KRT16, UTP3, H1-2, FGF2, ZNF780A, SLC38A2, AREG, ISG15, ZNF761, CCN2, SLC35C1, ADAMTS15, RRAD, SAMD9, SLFN5, TP53INP1, TFCP2L1, NR4A3, TRPM7, ZNF629, ANKRD12, ZNF253, KRT6A, H2BC21, RBAK, ZSCAN30, ERN1, CHAC1, MT2A, CCL20, ZNF594, TNFSF9, HOXC11, KCTD11, SOWAHC, SLC26A9, ANXA10, SYCP2, THBS1, FOSL1, ZSCAN32, EHBP1L1, STARD7, FAS, CSF1, MFSD2A, STK40, CDKN2D, CXCL8, PIM1, ABHD4, NFKBIA, TNF, ZNF268, ZNF416, PHLDA1, JUP, TRMT6, ESCO1, DACT2, ZC3H12C, ZNF107, DKK1, KCNJ12, SH3PXD2B, TNS4, ZNF708, HSD17B1, POMT1, BORCS6, ZNF124, TRIML2, FAM111B, RUNX1, ZNF266, CTH, TSPAN11, IL7R, KRCC1, BMP6, CCNG2, EGR1, PRKCH, SRGAP1, MARCHF1, TRPV3

Column: pone.0143742.s001.xlsx-Table_A-Unnamed_1
Genes (287): ABHD4, PHLDA2, TNF, ZNF701, SPRED1, ZFP36, PCF11, TLR4, KCNJ12, RHCG, TRIB3, PDZD2, SOWAHC, DKK1, PPP1R18, AMIGO2, CYP1A1, GABRE, AMOTL2, BBC3, FAM20C, ZNF134, ECM2, PER2, ZNF311, NCOA5, TP53INP1, HIPK2, EGFR, AHRR, TBC1D10A, MOCS3, AGGF1, SYCP2, NEDD9, MTHFR, YJEFN3, GADD45B, TTN, ZNF419, SAMD9, TAP1, CSTB, ZNF45, ZNF266, STK40, ARRDC4, ADAMTS15, TNS4, TGS1, MSMO1, UTP3, CUL5, KRT6A, RIPK4, ZNF239, MARCHF1, EFNB2, NABP1, PHLDA1, ZC3H12C, CCL20, PKP2, DACT2, HOXC11, ZNF567, IL7R, ZNF708, ZNF780A, VIPR1, TRMT10C, GAS1, TRIM2, MBP, CSF1, IL6, FAS, ICAM5, SLC35C1, HSPA1A, ZNF468, ZNF124, STC2, ZNF611, MFSD2A, THBS1, KCTD11, CRY1, ALDH3A1, MAPK4, SOCS3, RBAK, SLC44A2, CAPRIN2, CSF2, H2AC18, ZNF253, BNC1, ZNF594, TNFSF9, SLC22A15, RHOV, SH3PXD2B, NFKBIE, SRGAP1, ZNF189, ZNF761, ZNF629, EPGN, RUMY4, DIO2, SEMA7A, IRF1, GEN1, ZNF268, ZNF765, SPRY4, RASSF5, PARS2, EPPK1, RAB42, ZNF778, BCAN, H2BC21, TBL1X, TUFT1, CCN2, KRT16, FAM78A, H3C4, ZSCAN32, FOSB, STARD7, TMEM154, PHLDB2, ZNF275, C6orf62, TRMT6, GRB7, CCNYL1, SLC26A9, RIPK1, EGR1, IL1A, TRPV3, ZNF37A, KLHDC7B, MAT2A, NFKBID, ESCO1, NFKBIA, PRKCH, ZNF200, LCMT2, TRIML2, ANKRD12, PPTC7, RND3, EDN2, SLFN12, FOSL1, ERRFI1, MT2A, TFCP2L1, FGF2, FOXL1, JUP, IL33, ZNF416, TRPM7, PPP1R15B, PDE10A, ETAA1, ANXA10, SLFN5, TSC22D3, IL1RAP, ARNT2, H2AC8, H2BC11, IL11, UMPS, GAREM1, ZSCAN30, MYPN, STEAP4, TIPARP, CFB, CREB3L3, ZNF41, TSPAN11, KIF21B, CHRNA9, BCL6, PPP1R15A, EGR2, MARCKS, FLRT1, ADM, H2AC19, CHAC1, ADM2, RRAD, ZNF107, FAM167A, INSIG1, ZNF432, SKI, CASP9, AKAP12, ZBTB10, FAM111B, ZNF274, NR4A3, STRA6, SLC38A2, DUSP6, H1-2, ZNF75A, ZNF480, WWC1, ZBTB38, HAS2, MT1E, EPHA2, N4BP3, ABRAXAS2, CYP1B1, EHBP1L1, BMP6, CCDC71, EIF5, PIM1, IER5L, HOXC13, FBN2, IGFBP3, H2AC25, AREG, CCDC71L, ZC3H12B, NEU1, KRCC1, CXCL8, PDE2A, PDK4, SGK1, PIGW, OSBP2, SH3BP5L, TWIST1, CTH, RUNX1, HSD17B1, MOSMO, ZNF28, TENT5B, HSPA5, POMT1, MBTD1, STXBP5, PIM3, NR1D1, ZNF530, ZNF155, ZNF225, HSPA1B, ZDBF2, YPEL2, FJX1, HPS6, ISG15, BORCS6, ZNF417, CDKN2D, PDE3A, TRAK2, AMER1, MCL1, CCNG2, NACC2, EFNA1, C21orf91, ERN1, PPP1R10, ZNF780B, ENC1

Column: pone.0143742.s001.xlsx-Table_B-Table_B_Differentially_alternative_spliced_genes
Genes (781): WWC2, SIPA1L1, MRPS18C, MRNIP, RANBP1, TMEM50B, SEC31A, HMBOX1, PRRC2C, DUSP11, SETD9, KANSL2, CENPN, CCDC57, BPTF, NT5C2, RABGAP1L, PLAGL1, C2CD5, PAK4, CCNL2, CHD2, RAB28, SINHCAF, ZNF615, KYAT3, LRRC42, SUOX, FOXN2, RABGAP1, NUDCD3, MBIP, MKNK1, RAD54B, HROB, PRKAB1, TSC2, C14orf93, HNRNPC, CHIC1, UBXN2B, ANKRD10, YLPM1, AMN1, EED, SPIDR, MARVELD2, CD44, EEF1D, DHX35, SRSF11, TSEN2, ACSS2, HPS4, GAK, BRD4, CEP128, DUS4L, MORF4L1, KRI1, KCTD9, TCTN1, ANLN, MYNN, BICDL1, FRA10AC1, BCORL1, AIG1, MTF2, SLC25A19, MUC1, NFE2, STRAP, CLTB, NFAT5, ZNF217, CTDSPL2, RPN2, ENAH, THUMPD3, NECAB3, LPXN, ING5, RAD51B, WDR20, CHD1, CACNB3, HIKESHI, RTF2, RRP7A, ARB2A, FBXW11, NBPF1, CUX1, NCBP2, NDUFAF6, GAPVD1, PIGF, NPIPA9, TUT7, IFI44, NSDHL, UNC45A, ZZZ3, CENPI, ZDHHC3, JADE1, BBS9, ARF4, FAAP20, MRPS28, PYM1, BTD, SPOP, TRMT10B, FEZ2, GRINA, MATCAP1, AHI1, PIP5K1A, DCAF8, TNIP1, MLLT10, GBA2, MTRF1L, DEPDC5, PBRM1, KMT5A, SLC7A2, PSME3IP1, CFAP119, EXOC3, DENND1A, AP1S2, DGLUCY, CEP192, COA4, RNF10, LIN54, GALNT2, GAS2L3, HEMK1, STAMBP, RFFL, RNF146, CNOT8, WNK1, KANSL3, ATPSCKMT, G2E3, NDUFA10, HM13, SLC12A8, AFMID, TRAF2, DCUN1D4, AAMDC, SBF1, YTHDF3, GPCPD1, APOL3, CBY1, CD55, CELF1, NFIB, RPS2, FAM76A, USP31, APTX, SETD2, DLGAP5, RBM6, GPBP1, G3BP2, CLHC1, MECR, DNAL1, NADK2, EIF4G3, CUL4A, UGP2, TIMM23B, DNAH14, CAV1, CNEP1R1, SET, WAC, TMUB2, GRHL1, DONSON, KIF21A, FKBP14, LARP7, KLHL17, VCPKMT, TBX3, CANX, TBXAS1, TSPAN12, TRIM33, OSGEP, IPO11, SRSF3, DAP3, NDOR1, MADD, SSBP4, TESMIN, EEF1AKMT1, EPB41L2, RBM5, SSR2, TPD52L1, SPECC1, SENP6, TMEM219, CENPO, GABARAPL1, PIGL, FLAD1, PIK3CD, DZIP1L, ZNF558, EXOSC8, ZDHHC20, PLEKHA8, GK5, ATF2, ZCCHC10, VPS37B, THOC5, RPTOR, RAPH1, PPT1, TTC28, PTGES3L-AARSD1, TMEM91, FOXP1, PYROXD2, TMEM161B, VEZT, ATP5MC1, PRPF18, NAP1L1, ITSN1, MORF4L2, MICOS10, DUSP16, CDK11A, ENDOV, ADAM15, RLIM, AK2, OXR1, RLIG1, STK36, VCF2, PSPC1, KATNBL1, SMPD4, NME6, HMCES, PRMT5, PLEK2, ATG13, ELF2, ARHGAP44, WDFY3, SLMAP, RWDD1, SDHAF2, N4BP2L2, MSANTD3, ITFG2, S100PBP, FAM76B, EIF4B, DPP8, RWDD3, SERP1, GLMP, ITPRID2, TCOF1, NUP153, CD47, IL7, MYH10, SNX16, DAAM1, MLXIPL, DNAJB14, MRPL48, MGAT1, CPSF7, PARD3, MTRFR, HSPA14, TFDP2, PUM1, WDR45, ANAPC15, HBP1, FNBP4, RALGPS1, KCTD10, WDR19, ASCC2, TSLIG1, EOLA2, CPLANE1, PIGA, NT5C3A, ZNF331, AKAP9, TBC1D5, RHEB, MBD5, SLC67A2, CDK2, USP49, FTH1, TBC1D1, RCOR3, DAD1, GOLGA4, SUN1, PUF60, MED4, ELOVL5, RTN3, PRMT2, PYROXD1, PTGR1, GLA, MUTYH, OTULIN, BMAL2, SETD1A, MAP3K9, BLOC1S6, KLHL5, ZNF664, FANCA, SMG7, NAAA, DNM1L, CDC42, TPM1, EPB41, SREK1, RPL23, GINS1, TRMT10A, GEMIN6, ZBTB7B, URGCP, PDPR, DENND10, NFATC3, EFHC1, ZBED8, MTERF3, REV1, ESCO2, RPE, TNFAIP2, GALK2, TDP2, TXNRD1, DEF8, GATAD2A, PEX13, SLC9A7, PI4KB, DHDDS, COX14, ANO4, COPS7B, SCYL3, CASP7, ZNF227, PTDSS2, MACROH2A1, TTC33, CS, TMEM232, FKBP1A, PGAP1, CHEK2, FAM81A, ADGRB2, PHF21A, FNIP1, SAT1, PPM1K, SNX13, CFAP70, NFS1, INVS, TAOK3, MIX23, FBRSL1, ERC1, TMEM218, ETS2, RHBDD3, RAD17, ATF3, ELAPOR2, PKM, ECT2, DMC1, LY6K, MLH1, PPFIBP1, MELK, CREB1, LATS1, CCDC66, CYLD, UBAP2L, ZNF385A, TMEM38B, LARP4, C21orf58, GOLGA2, CENPK, RPL32, SIRAL2, FASTKD4, ST7L, ZNF273, RAPGEF1, UHRF2, ICMT, DNAJC2, ZNF516, NQO2, ZNF721, NRP1, TOGARAM1, KMT5B, SZRD1, LRRFIP2, ANAPC5, ZNF394, ZNF678, ZNF860, RNF24, SPATA7, RAD51D, EYA3, BTBD3, GIGYF2, PRKD3, ARID4B, POLM, PBX3, PRMT7, TRMT2B, WDR62, CCNB1IP1, ADIPOR1, SLC2A3, SLC35G2, HERC4, DTX2, HBS1L, CENPE, BCL2L11, KIFC3, NPAS2, ARHGEF1, ZNF140, RPL14, ALG8, HNRNPH1, TRIM35, PDCD11, RAB5B, IFNGR2, UBE2C, ATG9A, AKAP13, INTS12, WARS1, CBFA2T2, ABCB8, OARD1, SENP7, NCAPH2, BCOR, KCNAB2, PFKM, KLHDC10, DTWD1, BTN2A1, MCM8, OSBPL10, DAZAP2, OXSR1, HMGN5, ATG12, ARV1, CEP43, CLINT1, FKBP7, ACSL3, GPHRA, ZNF717, PTGR2, SKIC8, IP6K2, RSRC2, ZNF133, TAF1C, CSNK2A1, ZNF26, AZIN1, RPGRIP1L, UBE4B, SRRM1, RAD52, RNPEP, CEP97, SPDL1, NUPR1, DNMT3A, ELMO2, ZDHHC17, SEC24B, VPS37A, ZNF451, YIF1B, USP15, NPRL3, ZC3HAV1, CRYZL1, SCML1, FHL2, FKBP2, PACRGL, PDCD6, HNMT, TCF7L2, ALAS1, TIA1, ATP6V1E2, SEC13, FDPS, RELB, PPP2R5C, RAI14, TANK, ITGB1, WDR31, ZNF518A, DCAF16, RPS3A, PML, TOX2, IMMP1L, LIN9, CANT1, FAM107B, PPARG, INPP5B, NAA80, KMT5C, ANXA2, S100A13, GEMIN8, SLC25A16, PTBP3, IST1, SRPK2, ZMYM6, PUM2, CDKL3, DHX29, MFSD11, FANCM, STK26, GAB1, NUMB, FLVCR2, MIOS, ARFGAP2, REXO5, UBXN11, SGMS1, BLTP1, ZMIZ2, PANK4, MEF2A, VPS29, HSD17B4, USP19, ITGB1BP1, BRD8, LRR1, QRICH1, NCOA3, RAB9A, URI1, TAF1D, NCOA7, MED24, PRPF38B, C1RL, NDEL1, CCDC126, ZMYM2, SETDB1, TLE2, RNF217, SLC25A36, SCAF4, INIP, HJURP, DAG1, RMP64, IKZF4, KIAA0586, BOD1, OCIAD1, CLDND1, DICER1, MDM2, KRT7, SPART, RRN3, ITPR1, BTBD1, ALKBH2, SDHAF3, RAP1GDS1, MED23, ZMYND8, AKAP17A, GPATCH11, HDAC11, COA1, SPG21, PSMC6, TCEAL4, S100A4, TARBP1, ARPC4, SMUG1, PPP1R12B, CHCHD7, TXN2, CDK16, IL15RA, PARPBP, IFT122, ELMOD3, R3HCC1L, OCRL, CPNE1, FNBP1, EDC3, CTSB, USP10, ACTN4, TMEM237, ARMC6, RNF32, NMRAL1, FIP1L1, NPTN, EXOC6, ATG16L1, ABI1, EDRF1, CYRIB, ZNG1E, SLC29A1, TMEM63A, NAPB, GIT2, PCOLCE2, TNIK, ACIN1, ITGB3BP, TRMT11, CLCN6, PXN, RBM39, SCAP, R3HDM2, PXK, CCDC91, TFB1M, RACK1, SECISBP2L, PHYKPL, TAF1A, VPS8, ZFX, SUGP1, PIGG, PCBP4, DDX11, PLPP5, R3HDM1, NSD1, DDIAS, MCTP1, PLEKHB2, TUBGCP6, WASF1, NRDE2, ZNF438, RRP1, ARHGAP12, RNF212, INTS10, RO60, BCS1L, NIN, RSAD1, VHL, YAF2, MARCHF7, HMGCS1, ATR, MOK, TTC19, STYXL1, ENOX2, PTPRK, MYO1B, ST3GAL3, SAMD10, MRPL55, USP37, GTF2H2C, LDLRAP1, MASTL, BCL7B, ITIH4, ATP5MJ, ATXN2, RBM10, CHD6, POLR2H, NF1, KDM5A, AMBRA1, DNAAF3, CDK1, CDK10, PITPNM2, NECAP2, CRYZ, HCFC2, DNAJC13, CLK4, RTCA, CDK19, KAT6A, RIMKLB, NUF2, REPS1, UCHL5, GINS3, ZNF706, PICALM, HIPK3, IRF9, NDUFS2, PTK2, SLC33A1, AGTPBP1, SCRN3, ZNF507, SENP1, NCK1, ZFYVE16

Column: pone.0143742.s001.xlsx-Table_B-Unnamed_1
Genes (787): ITIH4, INIP, FKBP1A, ZNF717, MOK, ELMOD3, CD47, CBFA2T2, CHD6, DNM1L, PTPRK, CHIC1, SPART, BLTP1, WDR62, MIX23, KDM5A, MRPS18C, NMRAL1, LIN54, CELF1, FANCM, ZNF331, BMAL2, BCL7B, GAB1, TFDP2, ATPSCKMT, GIT2, WDR19, AFMID, PIGF, PGAP1, KATNBL1, TRMT11, GIGYF2, CPSF7, DONSON, STAMBP, DGLUCY, MFSD11, ZNF516, SYNRG, ETS2, USP15, ZNF678, NFE2, AKAP17A, KANSL3, MAP3K9, CACNB3, RBM6, APOL3, GPBP1, IFNGR2, WDFY3, BPTF, ITPR1, CLDND1, ATF3, ARHGAP12, DNAJB14, USP49, MGAT1, TMEM237, SMUG1, RNF212, TOX2, CTSB, REV1, ITGB1BP1, CNEP1R1, ATP5MC1, ZDHHC3, ZMIZ2, PBX3, UCHL5, DAG1, DLGAP5, MACROH2A1, MUTYH, WDR20, ELAPOR2, ZBTB7B, DNAJC2, RPGRIP1L, C21orf58, NCOA3, DDX11, GOLGA2, DICER1, PRPF38B, NIN, BCS1L, HEMK1, AIG1, HBS1L, RLIM, PRMT7, NDUFAF6, UBE2C, NFS1, ZNF133, MLH1, DENND10, IST1, S100A13, DCUN1D4, AP1S2, EEF1D, ZMYND8, TMEM91, RIMKLB, RAD17, GLMP, TBX3, RAB5B, MDM2, ANXA2, SUGP1, USP10, GALNT2, MTRFR, EYA3, OXR1, C2CD5, COX14, GRHL1, PTGR1, CHD1, RTCA, NUF2, COPS7B, DNAL1, VPS37A, NCOA4, ATP5MJ, PIGG, MECR, ARHGEF1, PPARG, TAF1A, CANX, RPL32, NRDE2, IL15RA, EXOC3, ZNF451, PPM1K, OCRL, CDK10, PTGR2, SCYL3, SECISBP2L, ATF2, SDHAF3, KLHL17, ENOX2, TUT7, BCOR, FAM107B, C14orf93, LATS1, RNF10, BRD4, SETD9, OTULIN, HNRNPH1, CENPN, TNFAIP2, PSMC6, FASTKD4, TLE2, ARFGAP2, MELK, DDIAS, GINS3, RRN3, MED24, ING5, LRR1, CFAP119, CASP7, ZBED8, TESMIN, TMEM63A, MTRF1L, INTS10, TMEM38B, YAF2, DENND1A, RAI14, SLC33A1, ZFYVE16, USP37, ZNF385A, DHX35, SENP7, GRINA, ESCO2, ATG12, FTH1, KLHDC10, PEX13, CDKL3, RLIG1, PRKD3, ZNF217, PFKM, ATR, CLCN6, CCNB1IP1, TSPAN12, MADD, NAPB, IP6K2, PPP2R5C, MEF2A, EEF1AKMT1, ZNF860, RPL23, DAP3, AARSD1, TMUB2, CCDC57, IFI44, FAM81A, ANO4, MKNK1, RTN3, PPT1, EFHC1, RSRC2, VHL, ZFX, TRMT2B, DUSP11, SEC24B, HMCES, MORF4L2, RAD52, HSD17B4, KMT5B, RAD51B, SLC12A8, STK26, EDRF1, HNMT, PRMT5, SLC35G2, VPS8, AZIN1, PML, ZNF615, FNIP1, BICDL1, AK2, THUMPD3, GBA2, TMEM219, ICMT, TCF7L2, WAC, PTK2, FBXW11, ANAPC15, DCAF16, MRPS28, DCAF8, PYROXD2, EIF4G3, RNF24, DEPDC5, RABGAP1L, MCM8, SLC7A2, PSME3IP1, BBS9, ST3GAL3, TRIM35, PIP5K1A, CCNL2, N4BP2L2, UBXN2B, EIF4B, RAB28, CEP97, MRPL48, KLHL5, TPM1, DNAAF3, NDUFA10, PARD3, DNAH14, PDCD6, MED4, EOLA2, EPB41L2, MCTP1, PDCD11, ITGB3BP, GINS1, ACSL3, THOC5, ZNF26, ZC3HAV1, NFATC3, YTHDF3, MLXIPL, BCORL1, CDK2, ARID4B, TAF1C, SCRN3, URGCP, KMT5C, EPB41, USP19, WNK1, CSNK2A1, FRA10AC1, CEP128, HIKESHI, EXOSC8, TDP2, ERC1, RBM10, PITPNM2, MRPL55, SLC29A1, FNBP4, NT5C3A, SIRAL2, KCTD9, VCF2, FAAP20, PACRGL, MYO1B, DPP8, GK5, MICOS10, BLOC1S6, RTF2, CYLD, GALK2, MASTL, ACSS2, SRSF3, TANK, RPS2, TBC1D5, MLLT10, NUDCD3, KCTD10, TCOF1, FEZ2, DNMT3A, PBRM1, RPTOR, SENP1, RPE, SDHAF2, LDLRAP1, RBM39, LY6K, RHBDD3, SNX13, CDK11A, URI1, FKBP14, SREK1, SPDL1, CNOT8, CDC42, HMGN5, RBM5, FDPS, ADIPOR1, SLC9A7, HCFC2, SERP1, MARVELD2, RAPH1, PRKAB1, BOD1, G3BP2, SUOX, UGP2, UBAP2L, MED23, RSAD1, NSDHL, RRP7A, SEC13, NCK1, SETDB1, CCDC126, CLTB, CTDSPL2, DTX2, ARB2A, ZDHHC17, VPS37B, UNC45A, PHYKPL, FIP1L1, CANT1, ANLN, GOLGA4, FOXN2, ACTN4, CREB1, SRPK2, CBY1, USP31, ZNF706, LIN9, RALGPS1, SINHCAF, MTF2, CENPE, NECAP2, GEMIN6, YIF1B, SKIC8, YLPM1, TARBP1, GTF2H2C, NPTN, APTX, CRYZ, RAPGEF1, S100A4, DNAJC13, MTERF3, ITSN1, ITGB1, ABCB8, BRD8, CDK1, PANK4, ATG13, TIA1, PLPP5, CUX1, TXNRD1, KIAA0586, NBPF1, NDUFS2, DHDDS, FAM76A, NT5C2, SPOP, MYH10, ATG9A, DHX29, QRICH1, PYROXD1, HMGCS1, NDEL1, BTN2A1, RO60, DUSP16, SLMAP, NECAB3, WDR31, SZRD1, ZNF507, NAAA, TXN2, R3HDM1, CENPK, NF1, SSR2, ALKBH2, HJURP, PLEKHA8, SETD1A, IPO11, KIFC3, PUF60, RNF146, PUM1, SPECC1, TFB1M, RFFL, SCAF4, ACIN1, SRGAP2, ECT2, CHCHD7, RAP1GDS1, TNIK, ATG16L1, CENPI, CEP192, IRF9, ELMO2, TTC33, ZMYM6, FAM76B, ELOVL5, SLC25A36, NRP1, GAK, INPP5B, TPD52L1, BTBD1, ITPRID2, ELF2, IFT122, GABARAPL1, MRNIP, TCTN1, DMC1, TAF1D, NUMB, RAD51D, NME6, TMEM161B, ATXN2, PCOLCE2, ANAPC5, OCIAD1, DZIP1L, KYAT3, SCML1, SRSF11, PI4KB, PLEKHB2, TRMT10B, NUP153, RACK1, ABI1, PRMT2, PLEK2, C1RL, GPCPD1, ST7L, RNF32, IMMP1L, PIGL, ZNF273, SUN1, CLHC1, FANCA, MSANTD3, TUBGCP6, TOGARAM1, ENAH, ZNG1E, RABGAP1, NDOR1, ZNF227, FLVCR2, ASCC2, KCNAB2, NPRL3, RNF217, ZNF140, CFAP70, SMG7, RCOR3, PIGA, ZNF721, GPHRA, NPAS2, ARPC4, COA1, PPP1R12B, SMPD4, COA4, FKBP7, INVS, LRRFIP2, STYXL1, BCL2L11, KRI1, DUS4L, PTDSS2, MORF4L1, KAT6A, ARMC6, DTWD1, POLR2H, CPLANE1, CDK19, ZNF664, TADA2A, STK36, NFAT5, BTD, RANBP1, PIK3CD, HMBOX1, R3HCC1L, FNBP1, PRPF18, POLR2J3, RRP1, TNIP1, PXN, TBC1D1, G2E3, LPXN, ALAS1, PSPC1, NBPF8, FHL2, CUL4A, R3HDM2, TRIM33, NBPF15, PYM1, HDAC11, PARPBP, GLA, NCBP2, CD55, HERC4, SGMS1, MBIP, UHRF2, PAK4, ZDHHC20, SPIDR, PICALM, CEP43, HIPK3, INTS12, NCAPH2, DAD1, SIPA1L1, SBF1, VEZT, TTC28, TMEM232, ADAM15, TBXAS1, LARP7, ZNF558, NFIB, AHI1, WARS1, UBE4B, TCEAL4, SAMD10, IKZF4, TAOK3, ZNF394, NQO2, EXOC6, KANSL2, IL7, BTBD3, HPS4, RWDD3, AKAP13, TTC19, TSEN2, MBD5, GPATCH11, CCDC91, CCDC66, RPN2, PTBP3, NBPF9, PUM2, AMBRA1, SLC67A2, PPFIBP1, CENPO, SPG21, TRAF2, HM13, CRYZL1, RHEB, OARD1, RAD54B, STRADA, RELB, DAZAP2, SET, FOXP1, OSGEP, RMP64, SAT1, ITFG2, TIMM23B, FLAD1, GAS2L3, RPS3A, PLAGL1, SPATA7, TMEM50B, AGTPBP1, RAB9A, GEMIN8, HNRNPC, LRRC42, VPS29, SLC2A3, STRAP, SLC25A19, PRRC2C, AMN1, VCPKMT, CLINT1, FBRSL1, HROB, GATAD2A, MYNN, WDR45, TMEM218, KMT5A, PHF21A, CAV1, CDK16, ANKRD10, FAM156A, PDPR, EDC3, NSD1, JADE1, PKM, UBXN11, TRMT10A, ZCCHC10, OXSR1, ADGRB2, LARP4, ZZZ3, ZMYM2, TSC2, PXK, FKBP2, RPL14, CS, EED, AKAP9, SEC31A, NUPR1, SSBP4, DAAM1, NAP1L1, CD44, MUC1, CLK4, CHEK2, MATCAP1, OSBPL10, SRRM1, WWC2, RWDD1, POLM, REPS1, SCAP, DEF8, CYRIB, SENP6, PCBP4, AAMDC, HSPA14, MIOS, ZNF438, SNX16, S100PBP, KRT7, NADK2, ATP6V1E2, ENDOV, RNPEP, KIF21A, GAPVD1, ARV1, SLC25A16, ARHGAP44, ALG8, ZNF518A, NCOA7, CHD2, WASF1, SETD2, ARF4, CPNE1, HBP1, TSLIG1

Column: pone.0143742.s001.xlsx-Table_C-Table_C_Differentially_expressed_genes_in_P53_signaling_pathway
Genes (7): CCNG2, THBS1, IGFBP3, FAS, GADD45B, CASP9, BBC3

Column: pone.0143742.s001.xlsx-Table_D-Table_D_Differentially_expressed_gene_in_NFkB_signaling_pathway
Genes (6): NFKBIA, IL11, IL1A, IL33, IL6, CXCL8
